Paper: PMC12887450
Gene lists read by software from the paper's tables and supplementary files (Rummagene). Names were converted to human gene symbols, whatever the organism studied; row order is not kept.

Column: Supplemental_Fig_S1.pdf-0-ACA; Supplemental_Fig_S1.pdf-0-ACA_1
Genes (8): DOCK11, FBN2, FLVCR2, GCA, GCG, GUCY2C, QPCT, SFXN1
